Gene lists read by software from the paper's tables and supplementary files (Rummagene). Names were converted to human gene symbols, whatever the organism studied; row order is not kept.

Genes (12): CCL3, CXCL8, MUC1, GAPDH, MUC17, MUC5AC, MUC5B, TNF, IL1B, IL6, MUC4, RELA
Column: JFDS-90-0.nxml-TABLE_1-Abbreviated_name

Paper: PMC11842951
